Gene lists read by software from the paper's tables and supplementary files (Rummagene). Names were converted to human gene symbols, whatever the organism studied; row order is not kept.

Genes (13): CAV1 CD36 CPT1B CPT2 ELOVL2 ELOVL5 FABP4 FABP5 FADS1 FADS2 GAPDH SLC27A1 SLC27A6
Column: Data_Sheet_1.docx-0-Gene
Caption: mRNA abundance of nine PUFA-synthesis-related genes was assayed. The primers used are listed in **Supplementary Table 1**  Click here for additional data file

Paper: PMC9650093
